Paper: PMC10139133
Source: Rummagene, which extracts columns of genes from supplementary tables. Genes are given as human symbols even where the study used another organism, and not in the table's order.

Column: ijms-24-07531.nxml--Gene
Caption: 63 proteins were identified to be differentially expressed when compared with the basal condition (**Table 2**)  Differentially expressed proteins in CuHL2-treated MDA-MB-231 cellsHSPA6HSPA1BSRXN1BAG3G3BP2THBS1CHORDC1FXR2SLC25A3DNAJB1SLC25A5GCLMATAD3AMMP1MAP1LC3B2HSPH1SDHADNAJA1ZNF622AKAP2TMCO1SLC3A2AHSA1SMCHD1NFKB2DPYDRRM2FADS2DNAAF5U2AF1SDC4ACSL4CYP51A1TP53GFM1LDLROGFRRIN1FAF1MCM2PCK2SUMF2HNRNPUL1PXDNMCM3DNAJA3PACS1POGLUT3SCYL1FASNVIMMCM5TRIM28CDC37YARS2SMC2ITGB4PTK7CORO7ACOT2TBC1D9BMYO18ACALM2
Genes (63): LDLR, MCM2, DPYD, SUMF2, FXR2, NFKB2, RRM2, HSPH1, HSPA1B, CYP51A1, THBS1, POGLUT3, SLC25A3, SDHA, SRXN1, TRIM28, CORO7, BAG3, PXDN, SLC25A5, U2AF1, ZNF622, YARS2, OGFR, PCK2, MCM5, DNAJA3, SMCHD1, CALM2, SCYL1, MCM3, TP53, GFM1, FAF1, PALM2AKAP2, SDC4, ATAD3A, G3BP2, GCLM, TMCO1, SMC2, ACSL4, PTK7, AHSA1, DNAJA1, ACOT2, HSPA6, FASN, SLC3A2, HNRNPUL1, ITGB4, CDC37, MAP1LC3B2, RIN1, PACS1, CHORDC1, VIM, TBC1D9B, MMP1, DNAAF5, MYO18A, FADS2, DNAJB1
